Source: Rummagene, which extracts columns of genes from supplementary tables. Genes are given as human symbols even where the study used another organism, and not in the table's order.

Genes (6): ACE, ACTN3, ADRB3, AQP1, COL5A1, GABPB1
Column: fgene-11-00711.nxml--Gene_Acronym_SNP

Paper: PMC7431952
